Paper: PMC11076693
Source: Rummagene, which extracts columns of genes from supplementary tables. Genes are given as human symbols even where the study used another organism, and not in the table's order.

Column: Table_1.docx-4-Gene
Genes (13): CCL19, CCR7, FASLG, GZMA, IFNA17, IFNB1, IFNG, IL18, IL1B, IL21, IL21R, IL2RA, TGFB1
